Paper: PMC13641701
Gene lists read by software from the paper's tables and supplementary files (Rummagene). Names were converted to human gene symbols, whatever the organism studied; row order is not kept.

Column: pgen.1012328.s003.xlsx-Table_S2-Unnamed_2
Genes (6): CCL3, CRP, IL10, IL6, IL6R, TNFRSF1B
